Paper: PMC11416509
Source: Rummagene, which extracts columns of genes from supplementary tables. Genes are given as human symbols even where the study used another organism, and not in the table's order.

Column: mmc1.xlsx-Table_S2-Unnamed_3
Genes (712): AASDH ABCB5 ABCC2 ABCG4 ABL2 ABR ACAN ACER2 ACOT12 ACRBP ACSM3 ACTG1 ACTL7B ACVR2A ADA ADAM19 ADAM32 ADAM33 ADAMTS17 ADAMTS2 ADAMTSL5 ADAP1 ADAR ADGRA1 ADRA2C AGAP3 AGK AGT AIG1 AK3 ALLC ALS2CL AMD1 ANAPC7 ANKS6 ANO6 ANO7 ANXA2 APLP1 APOBEC3B AQP12B AQP8 ARHGAP12 ARHGAP8 ARHGAP9 ARHGEF10L ARHGEF16 ARHGEF18 ARID3B ARL4A ARRDC2 ARRDC3 ARRDC5 ASAP1 ATG5 ATIC ATOSA ATOX1 ATP8B3 B3GALT2 BACE2 BAIAP2L1 BARD1 BCAR3 BCHE BCL10 BCL2L11 BDH1 BEND3 BFSP1 BICC1 BLZF1 BRD1 BRIP1 BRMS1 BRSK2 BTBD6 BTNL2 C1QA C1QL2 C22orf42 CAB39 CABP2 CABP4 CACNA1H CACNA2D4 CALN1 CAND2 CAPN12 CAPRIN2 CAPZB CARNMT1 CAT CCDC34 CCDC40 CCDC85C CCDC88C CCDC93 CCND2 CCR6 CCT8 CD1D CD320 CD79B CDH4 CDHR5 CDIN1 CEBPA CELA3A CEMIP2 CGGBP1 CHD5 CHDH CHKA CHLSN CHSY1 CIROZ CLDN18 CLDN20 CLEC3B COCH COL1A2 COL23A1 COL27A1 COL2A1 COL8A1 COL9A3 CPEB2 CPED1 CRNN CSDE1 CSMD1 CSN2 CSNK2A3 CTBP2 CTDP1 CTIF CTNNB1 CXCL6 CXCR4 CXCR6 CYBC1 CYFIP1 CYP2C18 DAAM1 DCTD DDX10 DEFB136 DENND1A DENND2C DESI1 DGKG DHDH DIPK2A DLG1 DMBT1 DMBX1 DNAI4 DNAJB12 DNAJB5 DOCK2 DOCK3 DOP1B DPF1 DPYSL2 DPYSL3 DUSP2 DUSP23 DUT DYRK2 E2F3 ECT2 EDNRA EFHD1 EHD1 EIF3J EIPR1 ELN ELOA2 EME2 EMID1 ENTPD2 EPB41L3 EPHA7 EQTN ERO1A ESR1 ETV3 EXT1 EXTL2 EYA2 EZH1 FAAP100 FABP7 FAM107B FAM120B FAM161B FAM174B FAM20A FAM20C FAM53A FAR1 FAR2 FBF1 FBLN7 FBXL17 FBXO33 FCRL5 FFAR1 FGF19 FIGNL1 FILIP1L FMO1 FOXJ2 FOXN3 FPR2 FREM1 FRMD1 FRMD3 FXYD6 FZR1 G6PC1 GABRA6 GABRG1 GABRG3 GAL3ST3 GALNT5 GALNT9 GALR3 GARIN1A GBE1 GBX2 GCH1 GCNT3 GDF10 GDPD1 GFRA4 GHRH GJA5 GJC2 GJC3 GKN1 GLI2 GLUD1 GMPR GPD1 GPR107 GPR151 GPR152 GPRIN3 GRHL2 GRID2IP GRIK2 GRIP2 GSDME GTF3A GUCY1A2 HACD2 HCN2 HECTD4 HECW1 HERPUD1 HHEX HLCS HOXA1 HPCAL1 HPDL HPGD HPS3 HTR3B HTR6 HTT HYAL4 HYDIN IDH3A IGF2BP3 IGLON5 IKBKE IL20RA IL20RB IL5RA IMMP1L INHBB INPP4B INPP5A INTU IPMK IQCB1 IRF4 IRX2 ISL2 ITGA1 IYD JAM3 JARID2 JMJD1C JPH4 JRK KANK1 KAT2B KCNG4 KCNIP2 KCNJ1 KCNJ10 KCNJ6 KCNK9 KCNT1 KCTD10 KIAA1549 KIAA1614 KIF26A KIF26B KIRREL1 KLHDC8B KLHL29 KRT15 KRT82 KRTAP1-1 KRTAP3-2 KRTAP5-4 LACTB LCN9 LEAP2 LGR5 LGSN LHX5 LIF LILRB5 LIN52 LINGO1 LOC728743 LPCAT3 LPIN2 LRTM2 LYZL6 MACF1 MAF MAGI1 MAK16 MAP1LC3B MAP3K6 MAP3K7CL MAP3K9 MAPRE1 MAS1 MBD6 MBNL2 MBOAT2 MBTPS1 MCC MCCC1 MEAK7 MED27 MEST MGP MLH1 MLLT1 MLPH MOB1B MPDZ MPPED2 MROH5 MRPL15 MRPL20 MRTFA MT4 MTUS1 MUC20 MXRA8 MYRIP NADK NAGK NAV3 NAXD NBAS NCLN NCOA3 NCS1 NDUFC1 NDUFS5 NECTIN1 NEK1 NEK11 NFATC1 NFIA NFIX NGF NKD1 NKX3-2 NLRP1 NMUR2 NOPCHAP1 NQO2 NRARP NRP2 NSMF NSUN2 NTM NTPCR NUDT7 NUP210 OAZ2 OMP OPCML OR2AP1 OR2T1 OR2T11 OR4S2 OR6C2 OR6N2 OR8B12 ORM2 OSBP2 OSBPL3 OSBPL9 OSMR OTOR OTUD4 OXER1 P2RX1 PACSIN2 PAG1 PAM PANK4 PAX5 PCGF3 PCMTD2 PCNT PDE4D PDE6H PDIA2 PDLIM5 PDP2 PDZRN4 PEBP1 PEPD PFKM PFKP PGGHG PGM3 PHF14 PHF20L1 PHLDB2 PIF1 PIM1 PIMREG PKNOX2 PKP4 PLA2R1 PLCL2 PLD6 PLEKHA1 PLEKHG3 PLOD2 PLSCR4 PLXNA1 PNN PNPLA5 PNPLA7 PPARA PPARGC1A PPM1L PPP1R3B PPP2R2C PRDM13 PRDM2 PRG2 PRL PRMT8 PRODH PRR11 PRR22 PRR35 PRSS27 PSD3 PSEN2 PSMD2 PSPH PTAFR PTCHD3 PTGIR PTPN14 PTPRC PTTG1IP PYCR2 QNG1 QTGAL RAB14 RAB2A RAB35 RAB38 RAD17 RAD18 RAMP3 RANBP6 RAPGEF2 RASGRP2 RBFOX3 RBP5 RCN2 RCVRN RELN REPIN1 REPS1 RFC3 RFLNA RFPL3 RGS7 RHNO1 RHOBTB2 RHOBTB3 RIN3 RIPK1 RIPOR2 RIPPLY3 RNF111 RNLS ROBO2 ROR2 RPL36 RPL3L RPRM RPUSD3 RSU1 RTN4 RWDD4 SACK1A SACK1F SAMD9L SAPCD2 SARDH SC5D SCARF2 SCHIP1 SDK1 SEC22A SEC61A1 SEC61B SEC61G SEL1L2 SERPINB3 SERPINF1 SF3B2 SFMBT2 SFXN5 SH3BGRL3 SH3BP2 SHISA3 SHISA4 SHISAL2A SINHCAF SKOR1 SLA SLC13A1 SLC13A4 SLC16A14 SLC19A3 SLC1A6 SLC22A24 SLC24A1 SLC30A10 SLC30A8 SLC35E2B SLC35G5 SLC35H1 SLC44A4 SLFN11 SLFNL1 SLMAP SMC3 SMIM14 SMOC2 SNRPD1 SNX19 SORCS3 SORD SPATA22 SPEF2 SPINK4 SPMIP3 SPOCD1 SPOCK3 SPP2 SPRED2 SPRTN SPSB4 SRFBP1 SRP68 SRPK2 SSR1 SSTR3 STAC3 STARD13 STC1 STH STX2 STX6 SULF1 SULT1C3 SUSD6 SWAP70 SYNE3 SYNGR1 SYT16 SYTL1 TAB2 TACR1 TAMM41 TAS2R38 TBC1D12 TBX1 TBXAS1 TCEA1 TCF12 TCIRG1 TDRD15 TDRP TENT5A TEX101 TEX36 TFDP1 TG TGFBR3 TGM3 TGM5 THRB THSD4 TIAM2 TIMM21 TINAGL1 TLE1 TLR4 TM2D1 TMCO4 TMED6 TMEM131L TMEM132B TMEM158 TMEM247 TMEM37 TNFAIP3 TNFRSF4 TNFRSF6B TNFSF11 TNK1 TOP3A TPM1 TPPP3 TPRKB TRABD2B TRDMT1 TRIM26 TRIM62 TRIM68 TRIM7 TRMT1 TSBP1 TSHZ3 TSPAN2 TSPAN3 TSTD1 TTC13 TTC39C TTLL3 TUBA3E TUBGCP2 TYW5 UBD UBIAD1 UNC5C UNCX USP3 VAX1 VGLL3 VIT VOPP1 WAC WASF2 WDR18 WDR25 WFIKKN2 WNT6 WWOX WWTR1 XYLT1 YTHDF3 YWHAZ ZAP70 ZBTB7C ZC3H14 ZFYVE1 ZMAT2 ZMIZ2 ZNF211 ZNF254 ZNF326 ZNF354C ZNF385B ZNF43 ZNF444 ZNF467 ZNF529 ZNF561 ZNF608 ZNF618 ZNF622 ZNF644 ZNF648 ZNF84 ZNHIT1 ZSCAN20 ZSCAN29

Column: mmc1.xlsx-Table_S3-Unnamed_3
Genes (263): AADAT AASS ABAT ABCA4 ABCA8 ABR ADGRE1 AGRP ALX4 ANGPTL7 ANKRD35 AP2B1 APOD AQP4 ARID1A ARID3B ARMC8 ATXN1 BMI1 BMP7 BOD1L1 CACNB1 CCAR2 CCDC85C CDH13 CDH19 CDH4 CDK11A CDX1 CELSR1 CHD6 CHRM3 CHRNA4 CLPTM1 CNP CNTFR COL9A3 CORIN CRYAB CSDC2 CTNNAL1 CUX1 CX3CL1 CX3CR1 DCAF1 DDX42 DLG2 DNAH9 DNAJA2 DNM1L DOCK5 DOCK7 DOK5 DPYSL2 EDNRB EGR2 ELAVL3 ELL2 ETV1 EYA1 FBLN5 FCGRT FERMT2 FGF4 FGFR1 FGFR2 FMO1 FOLH1 FOXP4 FSTL3 FXYD1 FZD1 FZD7 GABRB3 GABRD GALC GALNT1 GALNT10 GATAD2A GDF11 GFRA1 GID8 GLIS3 GRIN2A GUCY1B1 GULP1 H6PD HDAC1 HDAC2 HES5 HHEX HIVEP1 HMGB1 HOXD10 HPF1 IGFBP5 IL20RA INTS2 IQGAP3 JAG2 KASH5 KBTBD2 KCNA4 KCNAB1 KDM6B KIF3B KLHDC8A KRTAP1-5 LAMB3 LDB1 LDB2 LPL LRRC15 LSAMP LSM3 LUZP1 MAF MAGI2 MAL MANBA MBD3 MBP MECOM MEOX1 MFAP5 MIA MIER1 MOB1B MPPED2 MRFAP1 MRPL41 MRPS22 MRPS26 MSI2 MSX1 MTA1 MTA3 MYEF2 MYRIP NDRG1 NECAB2 NGFR NKX2-8 NMI NOM1 NR5A1 NTRK2 NXT1 OAT OLFML2A OLIG2 OSBPL1A PAX3 PAX6 PCBP1 PDC PHC3 PI3 PIEZO2 PLAT PMP2 POP1 POU2F1 POU3F2 POU3F3 POU5F1 PRKAR2B PROC PTK6 QSER1 RANBP10 RASA1 RBP1 RCAN1 RFX1 RHOU S100A1 S100B SALL1 SALL2 SALL3 SAMD4B SAP130 SDC2 SDS SEC62 SENP3 SEPSECS SERPINI1 SERPINI2 SET SFRP2 SFTPC SHB SHFL SIN3A SLC12A4 SLC17A9 SLC25A26 SLC2A10 SLFN11 SLFN5 SLPI SMARCA2 SMARCB1 SOX1 SOX11 SOX13 SOX14 SOX21 SOX5 SOX6 SOX8 SOX9 SPICE1 ST6GALNAC2 STX4 SUPT5H SYN3 TAB2 TAF6L TBX2 TBX3 TCTN2 TENT2 TEX10 TIMP4 TLR3 TMEM169 TNRC18 TOGARAM1 TOM1L2 TOX TOX3 TRERF1 TRIM23 TSHZ3 TSPAN32 TTR TUBA1A TUBB2A TUBB2B TUBB8 TUT1 UPK1A USP34 UTF1 VAT1L VCAN WFDC1 WFDC10A WFDC10B WFDC12 WFDC2 WFDC3 WFDC5 ZDBF2 ZFHX4 ZFYVE16 ZNF462 ZNF609 ZNF644 ZNF687
